Paper: PMC13731820
Source: Rummagene, which extracts columns of genes from supplementary tables. Genes are given as human symbols even where the study used another organism, and not in the table's order.

Column: tox-39-4-133-s001.pdf-1-Protein_sym
Genes (11): KISS1, ORM1, GNB3, TIPARP, ACACB, RASA4, B3GALT2, NETO2, KLHDC8A, CA12, P2RX6
